Source: Rummagene, which extracts columns of genes from supplementary tables. Genes are given as human symbols even where the study used another organism, and not in the table's order.

Genes (8): EIF1B, FXR1, ID2, LMCD1, LTA4H, MTUS1, ROBO1, SATB1
Column: 41467_2021_25529_MOESM3_ESM.xlsx-Sheet1-GEP1_Signature_Castle_Dx
Caption: a Unbiased hierarchical clustering of UM cell lines, 92.**1**  Supplementary Dataset 1

Genes (8): CADM1, CITED1, CLIP3, HTR2B, KDELR3, RARRES2, TSPYL5, WARS1
Column: 41467_2021_25529_MOESM3_ESM.xlsx-Sheet1-Monosomy_3_Signature
Caption: a Unbiased hierarchical clustering of UM cell lines, 92.**1**  Supplementary Dataset 1

Genes (251): AASS, ABCA1, ABLIM3, ADA, ADAM12, ADAM19, ADAMTS1, ADARB1, ADGRA2, ADGRE5, AGAP3, AGPAT5, ALDH9A1, ANGPTL2, ANKH, ANPEP, APBB2, APEH, ARG2, ARID1B, ARL4A, ASH1L, ATF3, AXL, B4GALNT1, B4GALNT3, BASP1, BCOR, BIRC3, BOC, BRD3OS, CABLES1, CCDC80, CCN3, CD82, CDCP1, CDH13, CDH23, CDK6, CHEK1, CHST11, CHST3, CLIC4, CLPP, CMTM7, COL13A1, COL16A1, COL7A1, CPNE7, CRISPLD2, CRMP1, CSF1, CSPG4, CTSC, CXCL8, DAB2IP, DCHS1, DHRS3, DIDO1, DKK1, DKK2, DKK3, DLGAP4, DNER, DNMT1, DOCK6, DUS3L, DUSP6, EDIL3, EHD1, EIF4E2, ENTREP2, EPHA2, FAAP20, FAM110A, FAM43A, FAP, FARP1, FJX1, FN1, FOSL1, FRMD4A, FURIN, FZD1, GAB2, GADD45A, GALNT14, GFPT2, GFRA1, GLI3, GLO1, GNAZ, GPRC5A, GPRC5B, GRPEL1, GSN, HAS2, HIP1, HK2, HMGA1, HNRNPD, HYAL2, IFRD2, IGDCC4, ILF3, INPP4B, INPP5A, INS-IGF2, IQSEC1, ITGA3, ITGA5, JUN, KAT5, KDM1A, KLF11, KLF13, KMT2A, LAMB3, LFNG, LGR5, LHFPL2, LMNB2, LOXL1, LPAR3, LPCAT1, LRIG1, LRRC17, LRRC8A, LSAMP, LTBP4, LUZP1, MACF1, MAPK1IP1L, MED15, MFGE8, MFSD2A, MGAT1, MGLL, MICA, MICAL2, MMP2, MRPS35, MTMR1, MYOF, NAV1, NAV2, NCOA5, NCOR2, NELL2, NID1, NOTCH1, NPAS2, NPPB, NPTN, NR4A1, NRP2, NT5E, NTM, OLFML3, OSBPL11, P4HA2, PANX1, PCSK6, PDE4A, PDGFC, PDP1, PEG10, PGAM5, PIM1, PITPNA, PKIA, PLXNA2, PMAIP1, POLR1A, POLR3E, PRMT5, PSAT1, PTP4A2, RBPJ, RCL1, RDX, RPL10, RPS19BP1, RTF1, RUSC2, RYK, S100A10, S100A2, SAMD1, SBNO1, SCAMP1, SCARB1, SCD5, SDC3, SEC63, SGTA, SH3BP5, SH3PXD2A, SIRPA, SLC1A3, SLC25A10, SLC37A4, SLC39A14, SLC6A6, SPR, SPRED2, STC2, STEAP3, STX1A, STX2, SUCLG1, TAOK2, TBC1D16, TEAD1, TEK, TIMP2, TLN1, TMEM268, TMEM62, TNFAIP6, TNFRSF8, TNIP3, TNRC6A, TPM1, TRAM2, TRIB2, TRIO, TRMT6, TRPV4, TUBB2B, TUBB6, UBTF, UGCG, UNG, USP39, UXS1, VEGFA, VEGFC, VLDLR, VOPP1, VSTM4, WASF1, WDFY1, WDR90, WNT5A, WNT5B, WWC3, ZC3H12A, ZEB2, ZIC2, ZYX
Column: 41467_2021_25529_MOESM3_ESM.xlsx-Sheet1-PRC1_Targets
Caption: a Unbiased hierarchical clustering of UM cell lines, 92.**1**  Supplementary Dataset 1

Genes (309): ABCC2, ABHD14B, ABI1, ABL2, ADAM9, ADAMTS1, ADGRE5, ADRA2A, AEN, AFF4, AGPAT1, AHCY, AIFM1, ALAS1, ALG3, ANKRD50, APOBEC3C, APOL2, APRT, ARL6IP5, ATG12, ATP1A1, ATP5MC3, ATP6V0A1, ATP6V0E1, ATP6V1F, ATP6V1G1, BAX, BBC3, BECN1, BLCAP, BLOC1S2, BMP1, BTG2, BTG3, BTN3A1, BTN3A2, C19orf12, C5orf24, C6orf62, CALU, CBX6, CCDC74A, CCDC9B, CCND1, CD63, CD68, CDKN1A, CEBPD, CERS2, CHMP1B, CHMP2A, CITED1, CMPK1, CNIH1, CNOT12, COMT, COTL1, COX15, COX7A2, CSDE1, CTSA, CTSH, CTTN, DCAF8, DCTN5, DDI2, DENR, DNASE1L1, DSTYK, DTX3L, DUSP14, DUSP6, ECM1, EGR1, EGR3, EI24, EIF2S3, EIF2S3B, EIF3A, EMC1, F2R, FABP3, FAM43A, FAM89A, FANCF, FDXR, FKBP1A, FLNC, FRMD8, FTH1, FTL, FUCA2, G3BP2, G6PC3, GAA, GADD45A, GDF15, GHITM, GNAI2, GNG11, GNG12, GNPNAT1, GNPTAB, GRINA, GYS1, H2AC11, H2AC19, H2BC12, H2BC21, HADHB, HAGHL, HARS1, HECTD1, HES1, HEXA, HEY1, HMG20B, HMOX1, HSPB7, HTR2B, IARS2, ICAM1, ICAM5, IDH1, IER3, IFI6, IGF2R, IMPDH1, ISG20L2, JUNB, KRTAP19-1, LAMTOR5, LAPTM4B, LEPROT, LGALS3, LGI3, LITAF, LRFN4, LRPPRC, LTAP1, LYPLA1, LYPLA2, LYST, MAFK, MAPK1, MAPRE1, MARVELD1, MBTPS2, MC1R, MDM2, MED15, MET, METAP2, MFSD12, MKKS, MLPH, MRPL50, MSANTD3, MVP, MYC, MYCBP, NAB2, NACC1, NAP1L5, NAPG, NCDN, NCS1, NDUFS2, NES, NINJ1, NOLC1, NQO2, NSMF, OGA, ORMDL1, P2RX7, PABPC4, PBDC1, PDCD11, PEX26, PEX5, PEX6, PHLDA2, PHLDA3, PHLDB1, PHPT1, PIKFYVE, PIP4K2B, PITRM1, PLBD2, PLEKHM2, PLK2, PLK3, PLXNB2, POLR2B, PON2, PPP1R9B, PRKAB2, PRNP, PRR13, PSAP, PTDSS1, PTP4A1, RABGGTB, RB1CC1, RBCK1, REXO2, RHOC, RHOQ, RNF11, RNF44, RPS27L, RRM2B, RTN4, S100A11, SCARB2, SEC22B, SEC31A, SERINC3, SERPINE2, SH3BGRL3, SLC12A4, SLC16A6, SLC18B1, SLC24A5, SLC25A39, SLC30A1, SLC35A2, SLC35C1, SLC39A4, SLC45A2, SLC46A1, SLC7A8, SMIM30, SMPD1, SMS, SP8, SPARC, SPATA20, SPCS1, SPHK1, SPON2, SPRY2, SPRYD3, SRD5A1, SRP14, SRSF8, SSBP4, STAT3, STING1, STOM, STUB1, TASOR2, TAX1BP3, TBC1D14, TBC1D16, TCTA, TEKTIP1, TIGD1, TIMP1, TIMP2, TIPARP, TLCD1, TM9SF4, TMBIM1, TMCC2, TMEM126A, TMEM132A, TMEM147, TMEM179B, TMEM69, TNFRSF10B, TNFRSF12A, TOB1, TOMM34, TP53I3, TP53INP1, TRIAP1, TRIP12, TRIP6, TRMT1, TSPAN14, TSPAN17, TUBB3, TUG1, TWF1, TYSND1, URB1, USO1, USP16, VDAC1, VGF, VLDLR, WDFY1, WDR26, XIAP, ZBTB11, ZBTB4, ZC3H7A, ZDHHC5, ZDHHC9, ZMAT3, ZNF106, ZNF260, ZNF276, ZNF587, ZNF697, ZNFX1
Column: 41467_2021_25529_MOESM3_ESM.xlsx-Sheet1-PRT_geneset_Genes_Upregulated_in_92_1_upon_PRT_treatment_fold_change_1_and_false_discovery_rate_FDR_0_05
Caption: a Unbiased hierarchical clustering of UM cell lines, 92.**1**  Supplementary Dataset 1

Genes (12): CCDC68, CHL1, CNTN3, KYNU, MPPED2, PCDH20, PDE3A, SLC25A27, STXBP5L, ZNF391, ZNF667, ZNF883
Column: 41467_2021_25529_MOESM3_ESM.xlsx-Sheet1-Characteristic_TCGA_genes_detected_in_our_single_cells_cohort
Caption: a Unbiased hierarchical clustering of UM cell lines, 92.**1**  Supplementary Dataset 1

Genes (10): COX6A2, CRYBB2, DLL3, EYA2, FXYD1, MYO7B, PYY, RHCG, SOSTDC1, TMEM151A
Column: 41467_2021_25529_MOESM3_ESM.xlsx-Sheet1-Unnamed_6; 41467_2021_25529_MOESM3_ESM.xlsx-Sheet1-Unnamed_10
Caption: a Unbiased hierarchical clustering of UM cell lines, 92.**1**  Supplementary Dataset 1

Genes (13): ADAM11, AMN, CAMK1G, CDH4, COL9A3, DYSF, GSG1L, NECAB2, NPAS1, NXPH4, SSX5, SUSD2, VTN
Column: 41467_2021_25529_MOESM3_ESM.xlsx-Sheet1-Unnamed_7
Caption: a Unbiased hierarchical clustering of UM cell lines, 92.**1**  Supplementary Dataset 1

Genes (13): COL22A1, CXCL13, CXCL9, GAD1, GBP1, GBP5, IDO1, JAKMIP1, KCNV2, RIMS2, SH2D1A, TIGIT, UBD
Column: 41467_2021_25529_MOESM3_ESM.xlsx-Sheet1-Unnamed_8; 41467_2021_25529_MOESM3_ESM.xlsx-Sheet1-Unnamed_12
Caption: a Unbiased hierarchical clustering of UM cell lines, 92.**1**  Supplementary Dataset 1

Genes (13): CCDC68, CHL1, CNTN3, KYNU, MPPED2, PCDH20, PCDHA13, PDE3A, SLC25A27, STXBP5L, ZNF391, ZNF667, ZNF883
Column: 41467_2021_25529_MOESM3_ESM.xlsx-Sheet1-Characteristic_TCGA_genes_detected_in_Durante_et_al
Caption: a Unbiased hierarchical clustering of UM cell lines, 92.**1**  Supplementary Dataset 1

Genes (14): ADAM11, AMN, C1orf116, CAMK1G, CDH4, COL9A3, DYSF, GSG1L, NECAB2, NPAS1, NXPH4, SSX5, SUSD2, VTN
Column: 41467_2021_25529_MOESM3_ESM.xlsx-Sheet1-Unnamed_11
Caption: a Unbiased hierarchical clustering of UM cell lines, 92.**1**  Supplementary Dataset 1

Genes (1992): AANAT, ABAT, ABCA2, ABCA3, ABCA7, ABCC8, ABCG8, ABHD12B, ABLIM2, ABO, ABTB3, ACAP3, ACD, ACE, ACHE, ACSF3, ACSM4, ACTG1, ACTL6B, ACTL8, ACTRT2, ACYP2, ADAM11, ADAM33, ADAM8, ADAMTS14, ADAMTS15, ADAMTS17, ADAMTS18, ADAMTS2, ADAMTS8, ADAMTS9, ADAMTSL1, ADAMTSL2, ADAMTSL4, ADAP1, ADARB2, ADCK5, ADCY1, ADCY2, ADCY3, ADCY5, ADCY8, ADCYAP1, ADCYAP1R1, ADGRA1, ADGRA2, ADGRB1, ADGRB2, ADGRD1, ADGRG1, ADGRG2, ADGRL3, ADORA2A, ADPRHL1, ADRA1A, ADRA1B, ADRA1D, ADRA2B, ADRA2C, ADRM1, ADSS1, AFAP1L2, AGAP1, AGAP2, AGPAT2, AGRN, AHNAK, AHNAK2, AHRR, AIF1L, AIPL1, AIRE, AJAP1, AK8, AKAIN1, AKT1, ALDH1L1, ALDH3B1, ALK, ALKAL1, ALKAL2, ALOX12B, ALOX15, ALOX5, ALX4, AMER3, AMH, AMPH, AMZ1, ANAPC2, ANGPT4, ANK1, ANKRD13D, ANKRD24, ANKRD33B, ANKRD60, ANKRD63, ANKS1B, ANO1, ANO2, ANO7, ANO9, ANTKMT, AOPEP, APBA2, APC2, APLF, APLN, APLP1, APOBEC3A, AQP12A, AQP12B, AR, ARC, ARFRP1, ARHGAP22, ARHGAP23, ARHGAP27, ARHGAP39, ARHGAP40, ARHGAP45, ARHGAP6, ARHGDIA, ARHGDIG, ARHGEF1, ARHGEF4, ARHGEF40, ARHGEF7, ARID3C, ARRDC1, ARSA, ARTN, ARVCF, ASCL4, ASIC2, ASPG, ASPNAT, ASPSCR1, ASS1, ASTN1, ASTN2, ASXL3, ATOH1, ATP12A, ATP1A3, ATP2A3, ATP2B2, ATP2B3, ATP6V1C2, ATP8A2, ATP8B1, AXL, B3GAT1, B4GALNT3, B4GALNT4, BAHCC1, BAIAP2, BAIAP2L2, BAIAP3, BAK1, BANP, BARHL2, BARX1, BATF3, BBS9, BCAM, BCAN, BCAR1, BCAR3, BCL11B, BDNF, BEAN1, BEGAIN, BGN, BHLHE22, BHLHE23, BICDL2, BID, BLACAT1, BLK, BMAL2, BMP3, BMP6, BMP7, BMP8A, BMPER, BOP1, BRD9, BRF1, BRI3, BRICD5, BRINP2, BRSK2, BSG, BSX, BTBD17, C10orf143, C10orf71, C11orf21, C14orf180, C16orf78, C17orf100, C1QL1, C1QL2, C1QTNF12, C1QTNF8, C1orf159, C20orf204, C2CD4C, C3, C3orf70, C4orf50, C7orf57, CA10, CA4, CABIN1, CABP1, CABP7, CACNA1A, CACNA1B, CACNA1C, CACNA1D, CACNA1E, CACNA1G, CACNA1H, CACNA1I, CACNA2D2, CACNA2D3, CACNB2, CACNG2, CACNG4, CACNG7, CACNG8, CADM3, CADPS, CALB1, CALB2, CALN1, CALY, CAMK2B, CAMK2G, CAMK2N1, CAMK2N2, CAMSAP3, CAMTA1, CAPN15, CAPN5, CAPN8, CARD10, CARD9, CARMIL2, CARMIL3, CARNS1, CARTPT, CASKIN1, CASKIN2, CASZ1, CATSPERG, CBARP, CBFA2T3, CBLN1, CBLN2, CBLN4, CCBE1, CCDC106, CCDC154, CCDC177, CCDC183, CCDC187, CCDC188, CCDC200, CCDC33, CCDC57, CCDC78, CCDC88B, CCK, CCKBR, CCND2, CD163, CD163L1, CD1A, CD1D, CD24, CD300A, CD300C, CD300E, CD300LB, CD300LF, CD33, CD40, CD5L, CD7, CD70, CD72, CDA, CDC25B, CDC34, CDC42EP1, CDH15, CDH2, CDH20, CDH22, CDH23, CDH4, CDH6, CDH8, CDHR1, CDK18, CDK2AP1, CDK5R2, CDX2, CDYL2, CEACAM3, CEACAM7, CEL, CELF4, CELF5, CELSR1, CEND1, CENPVL3, CENPX, CEP131, CEP170B, CES5A, CFAP46, CFAP74, CFAP77, CFAP92, CFAP99, CFC1, CFC1B, CGB3, CGREF1, CHAT, CHD5, CHRD, CHRDL2, CHRM2, CHRNA2, CHRNA3, CHRNA4, CHRNA7, CHST1, CHST13, CHST15, CHST8, CHSY1, CHTF18, CIAO3, CIB4, CIBAR2, CIITA, CIMIP2A, CIMIP2C, CIRBP, CKB, CLCF1, CLCN1, CLCNKA, CLCNKB, CLEC18C, CLEC4G, CLEC4M, CLIC3, CLMB, CLPSL1, CLSTN2, CLU, CLVS2, CLYBL, CMKLR1, CNIH2, CNIH3, CNTFR, CNTNAP2, COL11A2, COL12A1, COL13A1, COL16A1, COL18A1, COL1A1, COL20A1, COL21A1, COL23A1, COL26A1, COL27A1, COL2A1, COL5A1, COL5A3, COL6A1, COL7A1, COL9A3, COLEC12, COMP, CORO7, COX19, COX6B2, COXFA4L2, CPAMD8, CPEB3, CPLX1, CPLX2, CPNE7, CPNE9, CPQ, CPZ, CRACR2B, CRCT1, CREB3L3, CREB5, CREG2, CRHR1, CRHR2, CRIP2, CRLF1, CRMP1, CROCC, CROCC2, CRTC1, CRYM, CSAG3, CSF1, CSF2RB, CSF3, CSMD1, CSMD2, CSNK1D, CSPG4, CT45A2, CTNNBIP1, CTNND2, CTRB2, CUX2, CX3CR1, CXCL12, CXCR4, CXXC5, CXorf49, CXorf49B, CYBC1, CYP11B1, CYP11B2, CYP21A2, CYP26A1, CYP26B1, CYP26C1, CYP27B1, CYP2A13, CYP2B6, CYP2S1, CYP2W1, CYP4F22, CYRIA, CYS1, CYTH4, DAB1, DAB2IP, DACH1, DAGLA, DAPK2, DBH, DBNDD1, DBX1, DCDC2C, DCLK3, DDC, DEFA3, DEFB1, DEFB104A, DENND3, DENND6B, DERL3, DGAT1, DGKK, DGKQ, DHRS7C, DIPK1B, DIS3L2, DISP2, DISP3, DKK2, DLG2, DLG3, DLG5, DLGAP1, DLGAP2, DLGAP3, DLGAP4, DLK1, DLK2, DLL1, DLL3, DMBT1, DMRT1, DMRT3, DNAH8, DNAI1, DNASE1L2, DNER, DNMT3A, DOC2A, DOC2B, DOCK3, DOK7, DOT1L, DPEP1, DPF1, DPP6, DPP7, DPYSL2, DPYSL4, DPYSL5, DRC5, DRD1, DRD2, DRGX, DSCAM, DSCAML1, DST, DTNA, DTX1, DUOX2, DUOXA2, DUS1L, DUSP15, DVL1, DYSF, E2F2, E4F1, EBF2, EBF3, EBF4, EBI3, ECEL1, EDC4, EDN1, EDN3, EEF1A2, EEF1D, EEIG1, EFCAB6, EFCC1, EFNA2, EFNA3, EGFL7, EGFR, EGR2, EGR4, EHBP1L1, EIF4E1B, EIF4E3, ELAVL3, ELFN2, ELMO2, ELN, EMID1, EMILIN2, EMILIN3, EML5, EMX1, EMX2, EN1, ENDOV, ENGASE, ENTPD2, ENTPD4, ENTPD8, ENTREP2, EPB41L1, EPHA1, EPHA10, EPHA4, EPHA8, EPHB1, EPHB2, EPHB3, EPHB6, EPN3, EPPK1, EPS8L2, ERC2, ERFL, ERICH1, ESPN, ESRRB, EXD3, EXOC3L4, EYA2, F5, FAAP100, FADS2, FADS6, FAIM2, FAM120B, FAM131B, FAM163B, FAM167A, FAM171A2, FAM20C, FAM234A, FAM236A, FAM246A, FAM246B, FAM246C, FAM25C, FAM43B, FAM78A, FAM90A23, FARP1, FASN, FASTK, FAT3, FBLN1, FBN3, FBP1, FBXL14, FBXL16, FBXL6, FBXL7, FBXO2, FCER2, FCMR, FCN1, FDXR, FEV, FEZF2, FGD5, FGF12, FGF14, FGF17, FGF19, FGF22, FGF23, FGF3, FGF4, FGF5, FGF6, FGF8, FGFR2, FGFR3, FGFR4, FGFRL1, FIBCD1, FLT1, FLT3, FLT4, FMN2, FNDC10, FNDC11, FNDC5, FOXA2, FOXB1, FOXC1, FOXD4L1, FOXD4L6, FOXF1, FOXI2, FOXI3, FOXL3, FOXO6, FRMD4A, FRMPD1, FRMPD2, FSCN1, FSCN2, FSTL3, FSTL4, FZR1, GAA, GABBR2, GABRA1, GABRA2, GABRA5, GABRB2, GABRB3, GABRD, GAL3ST2, GALK1, GALNT13, GALNT16, GALNT17, GALNT18, GALNT8, GALNT9, GALP, GALR2, GAMT, GAS2L1, GAS2L2, GATA2, GATA5, GBX1, GCGR, GCSAML, GDF10, GDF6, GDPD5, GFI1B, GFRA1, GFRA2, GFUS, GFY, GGTA1, GHRHR, GIMAP5, GIMAP7, GIMAP8, GIT1, GJD3, GLB1L3, GLI2, GLI4, GLIS1, GLIS2, GLP1R, GLT1D1, GLT8D2, GMDS, GML, GNAO1, GNAS, GNAT1, GNB1L, GNG13, GNG7, GOLGA6A, GOLGA6L22, GP1BB, GPC1, GPIHBP1, GPR101, GPR12, GPR139, GPR142, GPR146, GPR158, GPR20, GPR26, GPR78, GPR88, GPRC5C, GPS1, GPSM1, GPT, GPX4, GRAMD1B, GRAMD4, GREP1, GRHL2, GRID1, GRID2, GRID2IP, GRIFIN, GRIK1, GRIK3, GRIK4, GRIK5, GRIN1, GRIN2A, GRIN2B, GRIN2C, GRIN2D, GRIN3A, GRIN3B, GRK1, GRM2, GRM4, GRM5, GRM7, GRM8, GRP, GSC2, GSDMD, GSE1, GSG1L, GSX1, GSX2, HAP1, HAPLN2, HAPLN3, HAPLN4, HAS1, HAS3, HBA1, HBA2, HBM, HCN2, HCN4, HDAC10, HDAC5, HECW1, HELZ2, HES2, HES7, HGFAC, HGH1, HGS, HIC1, HID1, HIP1R, HIVEP3, HLCS, HMCN2, HMX1, HMX3, HNF1B, HOXB7, HOXD11, HPCAL1, HRAS, HRH1, HRH3, HS3ST2, HS3ST3A1, HS3ST3B1, HS3ST4, HS3ST6, HS6ST1, HS6ST3, HSD11B2, HSPG2, HTR1F, HTR3A, HTR4, HTR6, HTRA3, HYDIN, ICOSLG, IFITM10, IFITM2, IFT140, IGF2, IGLON5, IGSF9, IGSF9B, IHH, IKZF1, IL10RA, IL11, IL21R, IMPDH1, INF2, INHBB, INKA1, INPP5E, INPP5J, INS, INSC, INSM1, INSM2, INSRR, IQANK1, IQCF1, IQGAP3, IQSEC1, IQSEC2, IQSEC3, IRF7, IRS2, IRX4, ISLR2, ISYNA1, ITGA3, ITGA6, ITGA8, ITGAM, ITGB2, ITGB4, ITGBL1, ITPKA, ITPKB, ITPR3, ITSN2, JAKMIP1, JAKMIP3, JAM2, JPH3, JPT2, JRK, KALRN, KANK1, KANK3, KASH5, KAZN, KCNA1, KCNA2, KCNA3, KCNA6, KCNAB1, KCNB1, KCNB2, KCNC1, KCND3, KCNF1, KCNG1, KCNH2, KCNH3, KCNH5, KCNH6, KCNIP3, KCNIP4, KCNJ11, KCNJ4, KCNK1, KCNK10, KCNK12, KCNK13, KCNK16, KCNK17, KCNK3, KCNK9, KCNMA1, KCNMB4, KCNN1, KCNN2, KCNQ1, KCNQ2, KCNQ3, KCNS2, KCNT1, KCTD16, KCTD17, KCTD8, KDM4B, KIAA0319, KIAA0513, KIAA1217, KIF19, KIF1A, KIF21B, KIF26A, KIF26B, KIF5C, KIFC2, KIRREL2, KIRREL3, KLC2, KLF13, KLF14, KLHDC7B, KLHL29, KLK1, KLK11, KLK12, KLK14, KLK2, KLK3, KLK4, KLK6, KLK7, KNDC1, KRT15, KRT16, KRT17, KRT2, KRT34, KRT4, KRT5, KRT6B, KRT6C, KRT73, KRT77, KRT78, KRT79, KRTAP10-12, KRTAP10-4, KRTAP10-6, KRTAP12-1, KRTAP16-1, KRTAP5-11, KRTAP5-5, KRTAP9-7, KRTAP9-9, L1CAM, L3MBTL1, LAIR1, LAIR2, LAMA5, LARGE1, LBHD2, LBX1, LCE1A, LCN1, LCN10, LCN12, LCN9, LDB3, LDHD, LDLRAD4, LEMD2, LFNG, LGI2, LGI4, LGR5, LGR6, LHFPL3, LHPP, LHX1, LHX2, LHX3, LHX4, LHX5, LHX6, LILRA5, LILRA6, LILRB1, LILRB2, LILRB3, LILRB5, LIMD2, LIME1, LINC02210-CRHR1, LINGO1, LINGO3, LIPG, LLGL2, LMF1, LMO1, LMO2, LMTK1, LMX1A, LMX1B, LOC102724023, LORICRIN, LOXHD1, LOXL2, LPA, LPCAT1, LRATD1, LRFN2, LRP1, LRP2, LRP5, LRRC10B, LRRC26, LRRC3, LRRC32, LRRC45, LRRC56, LRRC7, LRRC75A, LRRN2, LRRTM1, LRTM1, LRTM2, LSP1, LSR, LTA, LTBP1, LTBP2, LTBP3, LTBP4, LTC4S, LY6D, LY6E, LY6H, LY6L, LYNX1, LYPD4, LZTS1, MACROD1, MAD1L1, MADCAM1, MAFA, MAFK, MAGEA2B, MAGEA3, MAGEL2, MAMDC4, MAP1B, MAP2K3, MAP3K21, MAP6, MAPK11, MAPK12, MAPK15, MAPK8IP1, MAPK8IP2, MAPK8IP3, MARCHF10, MARCHF4, MARCO, MARK4, MAST3, MAST4, MATK, MC3R, MCCC1, MCF2L, MCRIP1, MCRIP2, MCTP1, MDGA1, MDK, MED16, MEGF11, MEGF6, MEIS3, MELTF, MEOX1, METRN, METRNL, MEX3D, MFAP3, MFNG, MGAT3, MGAT4B, MGAT5B, MGMT, MGRN1, MIB2, MICAL2, MICALL2, MICB, MIOX, MKNK2, MLN, MLYCD, MMD2, MMEL1, MMP15, MMP24, MMP24OS, MMP28, MMP9, MN1, MNX1, MOB2, MORN1, MOV10L1, MPG, MPP2, MPPED1, MROH1, MROH5, MROH6, MRPL23, MRPL28, MSH2, MSLN, MSRA, MTA1, MTUS2, MUC12, MUC17, MUC2, MUC3A, MUC4, MUC5AC, MUC5B, MUC6, MVB12B, MVD, MXRA8, MYH11, MYMK, MYO15A, MYO15B, MYO18A, MYO1C, MYO5B, MYOD1, MYOM2, MYRF, MYT1, MYT1L, N4BP3, NACC2, NALCN, NALF1, NAPRT, NAT14, NATD1, NAV1, NAV2, NCALD, NCAN, NCF4, NCOR2, NDOR1, NDRG4, NDUFS7, NEBL, NECAB2, NECAB3, NEFL, NEIL1, NELL1, NETO1, NEURL1, NEUROD2, NEUROG1, NEUROG2, NEUROG3, NFAM1, NFASC, NFATC1, NFIC, NFILZ, NFIX, NGEF, NGFR, NHERF2, NHS, NHSL2, NKAIN1, NKAIN4, NKD1, NKD2, NKPD1, NKX1-1, NKX3-1, NKX6-2, NLGN4X, NLRP1, NLRP2, NLRP6, NME4, NMNAT2, NMT1, NOC2L, NOG, NOL4, NOL4L, NOS1, NOS1AP, NOTCH1, NOTCH3, NOTUM, NOXA1, NOXO1, NPAS4, NPB, NPBWR1, NPDC1, NPFFR1, NPHS1, NPPC, NPR1, NPSR1, NPTX1, NPTX2, NPTXR, NPY, NR2F6, NR3C2, NR5A1, NR5A2, NRCAM, NRG1, NRG2, NRG3, NRL, NRP1, NRXN2, NRXN3, NSG1, NSMF, NT5C2, NTF3, NTHL1, NTN1, NTN3, NTN4, NTNG2, NTRK1, NTRK3, NTSR1, NUDT14, NUDT18, NUTM2B, NWD2, NXPH3, NXPH4, OBP2A, OBP2B, OBSCN, OGFOD3, OLFM1, ONECUT3, OPRD1, OPRL1, OR1I1, OR3A2, OR4D1, OR4D2, OR52P1, OSBP2, OSBPL5, OSCAR, OTOP1, OTOP2, OTOP3, OTX2, OVOL2, P2RX2, PABPN1L, PACSIN1, PAEP, PAK6, PANX2, PAPPA, PAQR6, PARP10, PAX1, PAX2, PAX5, PAX6, PAX7, PC, PCDH1, PCDH10, PCDH19, PCTP, PCYT2, PDE10A, PDE1B, PDE1C, PDE2A, PDE4B, PDE4D, PDE8B, PDGFA, PDGFB, PDIA2, PDIA6, PDLIM2, PDX1, PDYN, PEAR1, PEBP4, PERCC1, PFKP, PGAP3, PGAP6, PGBD5, PGGHG, PGLYRP4, PGR, PHACTR1, PHF21B, PHF24, PHLDA2, PI3, PIANP, PID1, PIDD1, PIEZO1, PIGQ, PIK3CD, PIP5K1C, PIP5KL1, PITPNM1, PITPNM2, PITPNM3, PITX1, PKD1, PKHD1, PKMYT1, PKN1, PKP3, PLA2G6, PLCB2, PLCE1, PLCH2, PLD4, PLD5, PLEC, PLEKHA7, PLEKHN1, PLK5, PLPP4, PLPPR1, PLXNA4, PLXNB2, PNMT, PNPLA7, PODXL, POLN, POLR1C, POLR1D, POLR2E, POLR2F, POTEE, POTEF, POTEI, POTEJ, POU2F2, POU4F2, POU4F3, PPARA, PPARG, PPM1F, PPP1CA, PPP1R14C, PPP1R16A, PPP1R16B, PPP1R18, PPP1R1A, PPP1R1B, PPP1R9B, PPP2R2B, PPP2R2C, PPP2R5B, PRB2, PRDM12, PRDM16, PRDM8, PREX2, PRIMA1, PRKCG, PRLHR, PRMT8, PRODH, PRODH2, PROKR1, PROKR2, PROX1, PROZ, PRR16, PRR33, PRR35, PRR5, PRR7, PRRX2, PRSS22, PRSS27, PRSS51, PRSS55, PRSS56, PSD, PSD2, PSTPIP1, PTCHD1, PTF1A, PTGDS, PTGER2, PTGIR, PTH1R, PTH2, PTK6, PTP4A3, PTPN5, PTPRE, PTPRM, PTPRN, PTPRN2, PTPRO, PTPRS, PTPRU, PUF60, PVALB, PVALEF, PWWP2B, PWWP3A, PYCR3, QTGAL, RAB11FIP3, RAB11FIP4, RAB15, RAB26, RAB37, RAB40B, RAB44, RAB6C, RAB6D, RABL6, RAC2, RAC3, RADIL, RAI2, RALGDS, RALGPS1, RAP1GAP, RAP1GAP2, RAPGEFL1, RASA3, RASA4, RASA4B, RASAL1, RASAL3, RASGEF1A, RASGEF1C, RASGRF1, RASGRP1, RASGRP2, RASL10A, RASSF5, RASSF7, RAX, RBBP8NL, RBFOX1, RBFOX3, RBMS3, RBP4, RCOR2, RCVRN, RDH13, RECQL4, REEP1, REEP2, RELN, RET, REXO1, RFX6, RGS11, RGS6, RHBDF1, RHBDF2, RHBDL1, RHBDL3, RHPN1, RIC3, RIMBP2, RIMBP3, RIMBP3B, RIMBP3C, RIMS1, RIMS2, RIMS4, RIN1, RIPOR2, RIPPLY2, RNASET2, RNF152, RNF157, RNF182, RNF215, RNF220, RNF223, RNF224, RNPEPL1, ROR2, RORB, RP1, RP1L1, RPH3A, RPH3AL, RPRM, RPRML, RPS6KA2, RPS9, RSPO1, RSPO2, RTEL1, RTL1, RTN4R, RTN4RL1, RUFY4, RUNDC3A, RUNX1, RUNX1T1, RXFP2, RXFP3, RXRA, RYR1, RYR2, S1PR3, SACK1A, SACK1F, SACK1H, SALL3, SAMD10, SAMD11, SAMD14, SAMD3, SAPCD2, SARDH, SAXO4, SBF1, SBK1, SBK3, SBNO2, SCARA3, SCART1, SCGB1D1, SCGB1D4, SCGB3A1, SCGN, SCN11A, SCN1B, SCNN1B, SCNN1D, SCRT1, SCRT2, SCUBE1, SDC2, SDK2, SECTM1, SELP, SEMA4B, SEMA5B, SEPTIN3, SEPTIN5, SEPTIN9, SERPINA12, SERTAD4, SETD1B, SEZ6, SEZ6L, SF3A2, SFRP5, SFTPC, SGCZ, SGSM2, SH2B2, SH2D3C, SH2D5, SH3BP2, SH3GL2, SHANK1, SHANK2, SHANK3, SHB, SHC2, SHD, SHF, SHH, SHISA2, SHISA7, SHISA8, SHISA9, SIGIRR, SIGLEC10, SIGLEC16, SIGLEC6, SIM2, SIRPB2, SIRPG, SIRT6, SKI, SKOR2, SLC12A5, SLC12A7, SLC13A5, SLC15A1, SLC16A3, SLC16A5, SLC16A8, SLC17A7, SLC17A9, SLC19A1, SLC1A6, SLC22A31, SLC24A3, SLC24A4, SLC25A21, SLC25A29, SLC25A48, SLC26A9, SLC29A1, SLC2A6, SLC2A9, SLC30A3, SLC32A1, SLC33A2, SLC34A3, SLC35E4, SLC35F3, SLC35F4, SLC39A4, SLC43A2, SLC45A3, SLC4A1, SLC52A2, SLC5A10, SLC5A2, SLC60A1, SLC66A3, SLC67A1, SLC6A11, SLC6A12, SLC6A13, SLC6A18, SLC6A19, SLC6A2, SLC6A3, SLC6A5, SLC6A7, SLC8A2, SLC8A3, SLC9A2, SLC9A3, SLC9A5, SLCO2B1, SLCO4A1, SLFN11, SLIT1, SLIT3, SLPI, SLURP2, SMAD7, SMARCD3, SMIM32, SMOC2, SMUG1, SNAI1, SNAI3, SNAPC4, SNCAIP, SNCB, SNED1, SNN, SNTG2, SOCS3, SOHLH1, SORCS2, SORCS3, SOWAHB, SOX1, SOX11, SOX17, SOX18, SOX21, SOX3, SOX8, SP6, SPAG11A, SPATA9, SPATC1, SPATC1L, SPHK1, SPNS2, SPNS3, SPOCK1, SPOCK2, SPON1, SPON2, SPSB4, SPTAN1, SPTB, SPTBN4, SPTBN5, SQSTM1, SRCIN1, SRD5A2, SRMS, SRRM3, SSBP3, SSC5D, SSNA1, SSTR2, SSTR3, ST18, ST3GAL1, ST6GAL2, ST8SIA2, ST8SIA6, STARD10, STAT5A, STK11, STK3, STK32B, STK33, STMN3, STPG3, STRA6, STRN4, STUB1, STX1A, STX1B, SULF2, SUN2, SUSD2, SUSD4, SV2B, SV2C, SYNDIG1L, SYNE1, SYNGR3, SYT12, SYT17, SYT2, SYT6, SYT7, SYT8, SYT9, SYTL3, TAFA4, TAFA5, TAL1, TAMALIN, TAS1R3, TBC1D10C, TBC1D3F, TBCD, TBKBP1, TBX1, TBX2, TBX21, TBX5, TBXT, TCAP, TCEA2, TCERG1L, TCF15, TCF20, TCF24, TCHH, TCIRG1, TCP11X1, TEAD3, TEF, TEKT4, TENM2, TENM4, TESPA1, TEX22, TFAP2D, TFEB, TGFA, TH, THOC3, THPO, THSD7A, THSD7B, TIGD3, TIGD5, TINAGL1, TIPE3, TLCD3B, TLE3, TLE5, TLL2, TMC4, TMC5, TMC8, TMEFF2, TMEM114, TMEM130, TMEM132A, TMEM132B, TMEM132E, TMEM150B, TMEM151A, TMEM151B, TMEM178B, TMEM179, TMEM181, TMEM184A, TMEM200A, TMEM204, TMEM221, TMEM233, TMEM238, TMEM255B, TMEM271, TMEM273, TMEM275, TMEM278, TMEM59L, TMEM63C, TMPRSS6, TNC, TNFAIP2, TNFRSF18, TNFRSF6B, TNNI2, TNNT3, TNR, TNS1, TNS2, TNXB, TONSL, TOX2, TOX3, TP53I11, TP73, TPBGL, TPGS2, TPO, TPPP, TPPP3, TPRN, TPSAB1, TPSB2, TPSD1, TRABD, TRAPPC5, TRAPPC6A, TRAPPC9, TRARG1, TRIM29, TRIM47, TRIOBP, TRPM5, TRPV3, TSC2, TSNARE1, TSPAN18, TSPAN31, TSPAN32, TSPAN4, TSPAN8, TSPAN9, TSPEAR, TSPOAP1, TTBK1, TTC34, TTC9, TTLL10, TTLL8, TTYH1, TTYH3, TUB, TULP1, TUNAR, TXNRD2, UAP1L1, UBA7, UBASH3B, UBE2L3, UBE2QL1, UGT3A1, ULBP1, UNC13D, UNC5A, UNC5B, UNCX, URAD, USH1C, USH1G, UTF1, UVSSA, VAC14, VASN, VAT1L, VAV2, VAX1, VENTX, VPS28, VPS37D, VSTM2A, VSTM2B, VSTM2L, VSTM4, VSX2, VWA1, VWA2, VWA3B, VWA5B1, VWA5B2, VWC2, WDR18, WDR46, WDR90, WDR97, WFIKKN1, WNK4, WNT10A, WNT11, WNT2B, WNT3A, WNT4, WNT5B, WNT6, WNT7A, WNT7B, WNT9A, WNT9B, WSCD1, WSCD2, XKR4, XKR7, XYLT1, ZACN, ZBP1, ZBTB16, ZBTB42, ZBTB46, ZBTB7C, ZC3H3, ZCCHC14, ZDHHC11B, ZDHHC22, ZFPM1, ZFTRAF1, ZFYVE28, ZG16B, ZIC2, ZIC5, ZMAT4, ZMIZ1, ZNF276, ZNF423, ZNF467, ZNF469, ZNF488, ZNF536, ZNF598, ZNF831
Column: 41467_2021_25529_MOESM3_ESM.xlsx-Sheet1-H2AK119Ub_peaks
Caption: a Unbiased hierarchical clustering of UM cell lines, 92.**1**  Supplementary Dataset 1

Paper: PMC8438051 (part 1 of 2)
